Paper: PMC5558709
Gene lists read by software from the paper's tables and supplementary files (Rummagene). Names were converted to human gene symbols, whatever the organism studied; row order is not kept.

Column: 12711_2017_337_MOESM1_ESM.xlsx-SupplementaryTable1-Unnamed_50
Genes (114): SALL4 SLC12A5 RREB1 STAT3 CA4 LAP3 SPMIP9 KIF21B SEMA5B GK5 COL26A1 MPC1 CORO2B ANKRD31 RPTOR PIP4K2A CEP250 TRPC1 ANTXR1 SYNE2 NEDD9 LANCL2 TLE1 MAST4 ALX4 TUSC3 ANKS1B DYDC1 SYT17 P3H2 VWA2 CNOT6L DNMT3B EIF2S2 KRT86 MAPK10 PALM2AKAP2 SCN4A NOX4 DLC1 CAPN2 PAK1IP1 GPR158 ZHX2 LGALS1 VOPP1 ITGA11 RGS6 ALOX15 ARMH4 GC NCAPG LCLAT1 TIAM2 LAMTOR3 ZNF133 TRMT44 MGAM NKX6-1 MAML2 FRAS1 BCL2L12 KRCC1 ACHE PTPRN2 PLXDC2 TAF3 GDI2 RP1L1 TTL KIAA1549L BMPER CD163 HGS ELOVL6 SLC25A21 TSPAN14 ROS1 SRCIN1 GPR20 RPA2 WSCD1 IL36G VIT FASN ADGRL3 BIRC5 NOS2 MAT1A KCNH4 FGF7 DDI2 DYDC2 PLB1 RALY FOXI3 PJA2 F3 ITGA6 OVOL2 FTL KLHL11 NAIF1 IL12A HACE1 PTPRM PITRM1 CUX1 ATRNL1 ARHGAP27 DPP10 WNT1 FGF5 GRAMD1C
